Source: Rummagene, which extracts columns of genes from supplementary tables. Genes are given as human symbols even where the study used another organism, and not in the table's order.

Genes (20): FBXO7, PIK3C3, FYCO1, ATG10, PINK1, ATG13, ATG101, PIK3R4, ATG16L1, TBK1, WDFY3, ATG5, UVRAG, ZFYVE1, AMBRA1, ATG3, RB1CC1, PEX5, ATG7, ATG12
Column: OMCL2020-8865611.nxml--Protein

Paper: PMC7671810
